Paper: PMC12820584
Gene lists read by software from the paper's tables and supplementary files (Rummagene). Names were converted to human gene symbols, whatever the organism studied; row order is not kept.

Column: BNEO_NEO-2025-000814-mmc3.xlsx-Sheet1-Gene
Genes (20): U2AF1, IDH2, PTPN11, RUNX1, SRSF2, ASXL1, WT1, TET2, JAK2, FLT3, KIT, GATA2, KRAS, NPM1, TP53, EZH2, DNMT3A, SF3B1, NRAS, IDH1
